Paper: PMC11433252
Gene lists read by software from the paper's tables and supplementary files (Rummagene). Names were converted to human gene symbols, whatever the organism studied; row order is not kept.

Column: jfb-15-00249.nxml-Table_1-Genes
Genes (5): CCL2 HAVCR1 IL6 GAPDH BCL2
